Gene lists read by software from the paper's tables and supplementary files (Rummagene). Names were converted to human gene symbols, whatever the organism studied; row order is not kept.

Genes (146): HNRNPC, SFPQ, POLQ, PRKDC, FOXM1, CWC22, CREBBP, SMC3, HNRNPM, BAZ1B, PCNA, SMARCA5, XPO1, DDX6, CUL1, PPP2R5C, RPA1, CCT4, TPX2, RUVBL1, PSMA1, RAD17, RRM1, KMT2A, SAE1, PSMD11, HNRNPA2B1, PSMD14, PSMA4, PSMA3, PNPT1, NUCLEOLIN, RPL27, MDM4, ZC3H18, U2AF1, YAP1, SETX, LARP1, DYNC1I2, GPS1, JDP2, PML, PPP2R1A, PSMD1, PSMD6, SYNCRIP, PPP1R12A, WDR43, H1-5, XRCC6, RPL13, RBM19, PRPF8, RPS27A, ITGB1, SNRPE, BUB1, DYRK2, PSMB4, SF3B5, PPP1CA, MCM6, RPS3, HCFC1, PSMA6, RB1, ITGAV, CDK1, CDCA5, PSMB7, LUC7L3, BRD2, SMC2, MYO10, DHX9, PPP1R7, U2AF2, HIRIP3, SNRPD1, PSMA5, EFTUD2, DOK1, BTF3, XRCC5, TOP1, SF3B4, SSRP1, TOPBP1, PSMB5, PSME3, NONO, TDP2, CRNKL1, ATRX, BRCA1, BABAM2, WNT1, SNRPD2, RPA3, STUB1, RFC2, EWSR1, SF3A3, ILF2, DEK, INTS2, SF3B2, BRCA2, PCM1, WEE1, H1-4, EPB41L2, PRPF31, TP53BP1, EIF4A3, RAD51, HSPE1, NEK1, FZR1, RBMX, MFAP1, HSPA4, SF3B1, PSMA7, RAD9A, MCM4, RELA, SF3B6, XAB2, TCEAL3, MDC1, PSMB2, PSMA2, UBE3A, SNRPF, NUP205, AKT2, SON, HSPA9, HNRNPU, NFRKB, NCOA6, UBR5, PSMB6, FARSA
Column: pnas.2616452123.sd04.xlsx-TOP2hc_isoforms_categories-Gene_symbol

Genes (48): HNRNPA2B1, PPP2R1A, PSMA4, HNRNPU, RRM1, NEK1, PSMD11, HSPA9, LUC7L3, HSPE1, BABAM2, PSMB7, RPL13, PSMA1, SF3A3, SMARCA5, PSMB6, UBE3A, CREBBP, PSMA2, RPA1, POLQ, TOP1, PCM1, MCM6, PRKDC, CCT4, UBR5, PSMD1, PSMB2, PPP2R5C, SAE1, PPP1R7, RUVBL1, PSMA3, PPP1R12A, ITGB1, EPB41L2, SNRPE, SF3B1, XRCC5, DHX9, SSRP1, CDK1, PSMB5, DYNC1I2, PSME3, LARP1
Column: pnas.2616452123.sd04.xlsx-TOP2hc_isoforms_categories-Gene_symbol_1

Genes (48): SNRPD2, SNRPD1, BUB1, BRCA1, WNT1, PSMB4, NFRKB, DYRK2, RPS3, DDX6, HSPA4, TP53BP1, PPP1CA, SETX, MFAP1, MDC1, STUB1, SF3B5, PSMD14, BAZ1B, RAD51, RBMX, SF3B6, XAB2, FZR1, ATRX, INTS2, PNPT1, H1-4, BRCA2, RAD17, PSMA7, EFTUD2, DEK, CRNKL1, SFPQ, PSMA5, EWSR1, CDCA5, RAD9A, NUP205, XRCC6, TOPBP1, HCFC1, RFC2, SF3B2, NONO, YAP1
Column: pnas.2616452123.sd04.xlsx-TOP2hc_isoforms_categories-Gene_symbol_2

Genes (51): JDP2, RPL27, HNRNPM, ILF2, PCNA, PML, NCOA6, SON, RPS27A, H1-5, HNRNPC, FARSA, XPO1, WEE1, RB1, SF3B4, UBR5, DOK1, ITGAV, ZC3H18, RBM19, BRD2, SNRPF, TPX2, PSMD6, HIRIP3, AKT2, BTF3, SYNCRIP, U2AF2, PRPF8, RPA3, MCM4, SMC3, TDP2, CWC22, KMT2A, U2AF1, RELA, CUL1, PRPF31, SMC2, EIF4A3, FOXM1, TCEAL3, MDM4, WDR43, PSMA6, GPS1, MYO10, NUCLEOLIN
Column: pnas.2616452123.sd04.xlsx-TOP2hc_isoforms_categories-Gene_symbol_3

Genes (2009): PNKD, USP39, KANK2, RBM25, SRRM1, HAVCR1, SPAG5, WDR82, PSME3, SND1, KIN, NUFIP2, HDAC6, RAD54L2, TOM1L1, TPR, IRS1, TEFM, TFG, PSMA8, MAPK14, NFKB2, PTMA, PER1, KDM2A, BPTF, RBM34, DCLRE1A, ALMS1, EPRS1, ECPAS, ZC3H14, PKD2L1, GRIA2, EYA1, CD19, DHODH, HTATSF1, RIPK2, GNA11, MECOM, TDP1, HNRNPA2B1, TENT4A, RBM15, SPEN, COMMD2, CPSF6, RRM2B, PITPNM3, PSMB2, MCRS1, RCOR1, CREB1, TAF6L, MTDH, WDR89, BRME1, MAEA, LYN, XRCC1, AKT1, PSMF1, EPS15, HSPE1, BRAF, AATF, TMEM154, ATXN1L, PHIP, DNA2, SMARCA1, PCBP4, PHF6, MAP1B, GPRASP2, USP43, HUS1, BTN2A2, GLP2R, HMOX1, AEBP2, POLL, E2F1, NKAPD1, BCL9L, CASP3, PAFAH1B2, MBD1, HERC1, DEFB123, DLGAP5, TLE3, H1-0, TRIP12, NDUFB4, DISP3, CDCA5, HNRNPF, PABPC4, LGI2, CDK5, SF3B1, AKAP1, UBE2R2, PNN, PSIP1, UBXN1, UIMC1, SLX4, TAF11, CCNH, PMAIP1, EZH2, IRF3, UBAP2, COPS3, SMARCA5, H3-3B, OXSR1, RAD21, ZNF763, MLLT10, DFFA, KRT8, FNIP1, RNF216, ZNRD2, ZFYVE26, FKBP4, AMZ2, TLE6, CHD6, UBE2A, ACTR8, MUC1, MED4, ZKSCAN1, CSNK1E, SERGEF, ZBTB44, SWI5, GLB1L3, FAAP20, ARL2BP, XRCC3, FOXO3, CPNE8, CREBRF, IKBKG, MDM2, SNRPE, QSER1, RNF181, FN1, TIGD4, RECQL, UNG, ALKBH2, TMEM61, MAP3K1, PRDX2, CKAP5, MAP3K3, SENP3, GTF2H1, POLD4, PPM1L, AQR, NEXMIF, ZMAT3, SHLD2, TREX2, BCL7C, CELSR3, PSMB8, SLC25A36, SEPTIN10, BARD1, TDG, ICE2, NEK9, SHROOM4, N4BP2L2, PSMB4, IWS1, LIPI, MOV10, ROCK2, CYTH1, HIPK1, DEK, RREB1, SGO2, BRD2, CACNA1A, INPP5E, GRAP, VPS4B, PGBD4, FNBP4, ZNF397, PHRF1, ZDHHC9, SPATA13, PPP1R2, BAX, ZNF292, RGS12, CDC25C, LMNB2, WDHD1, STAT1, DDX42, SENP6, THAP4, MAF1, ERCC1, CASP10, METTL8, DNTTIP2, HNRNPU, POLK, RAPGEF6, OR4K14, AKAP12, BUD13, TMEM250, MOB2, MORF4L2, ABHD17B, GINS2, UTP3, GRB2, SPAG9, SLU7, IL13RA1, PPFIA1, FAM76B, CDCA8, PTPRO, G3BP1, CRY2, GSK3A, MLH1, ACOT13, IFI16, RAD18, ZC3H4, PSMD1, MC1R, XPC, RELA, MAEL, DYNC1I2, PDX1, TMEM242, POLR2D, ABRAXAS1, SINHCAF, EPB41L2, ABCB1, YEATS2, PIN1, AKT3, PPP1CC, TRIP13, PLS1, FAM241A, UVRAG, PRKCD, ARHGAP35, RBM19, STK39, RNF20, MPP2, LRWD1, KRAS, DVL2, MMP2, MBD2, HMGB2, TLK2, NPM1, DCPH1, HIRIP3, RANBP9, NFRKB, PSMD9, STARD7, LIG4, FUBP1, SNRPD1, FZR1, STK24, ERH, DOCK11, NEK1, PTGFRN, USP3, USP15, SRRM2, DHX9, TTC5, RAB6A, TERF1, PGR, RPS6KA4, CD200R1, PSEN1, ZC3H8, POLG, CREBBP, SUN2, ZMYM1, TOP3A, FOXO4, NOSIP, EP300, ZRANB3, MBD3, FANCC, MYO6, NFATC4, ATP2C2, NUPR1, KIF1B, HSP90AB1, PITPNM2, CSDE1, SMPD1, VAV2, IKBKE, BATF3, ELAC2, POLR2J, ZNF280B, PSMA3, H2AC6, OBI1, CIZ1, RRP1B, DCLRE1C, PSMB5, PARG, FAP, USP7, PSMB1, UBE2N, RPAP3, FZD9, MBOAT2, MSH4, PVALB, CROCC, RALY, TRAF4, TOP2A, ZNF420, FAAP100, NHLRC4, SAFB, FOXK1, BIRC2, POLN, TP53, PALM3, AKR1D1, OGFR, YAF2, ZBTB10, WNT8B, CDC16, WAC, ZRSR2, NSA2, PTTG1, NUSAP1, IFT74, SNRPF, FEN1, TIMELESS, UPF1, HSPA4, TP63, SMC6, SLK, LRFN1, ACP1, INO80E, PRKDC, PIK3C2A, ALKBH8, PRR14L, PCNA, ABL1, CSMD1, PSPC1, LGALSL, BUD31, INO80D, COPB2, NSUN5, BUB1, ZBTB21, DVL1, FANCB, RAD23A, ARHGAP21, EGFR, USP1, POLR2H, RPS27L, APLP2, PMS1, PTPN23, PDS5B, CDC37, SPDYA, PPP2CA, ELAVL1, DNMT3B, COP1, SH3KBP1, PHF5A, DTX3L, GABRR1, SYBU, PAFAH1B3, KRT24, EQTN, RPS27A, POLR2B, THOC5, OGT, BTG2, BRSK1, APC, KIAA0586, CIDEA, PPP1CA, WNK1, PRODH2, RNF40, RUVBL1, NPAT, SETX, MAB21L2, NAT14, CLEC4G, ACTR5, KMT2A, ACIN1, SEC16A, PCLAF, ARHGAP18, NUP107, XRCC6, POP4, CFAP44, PIDD1, ZNF418, TMEM192, ANKRD13A, ZNF608, USP20, PPP1R7, RBM4, DDX56, CAAP1, CFL1, SIX4, DHX35, AGFG1, TIAM2, TSEN2, MARVELD2, FBXW7, ATP23, DDX39B, H1-3, TAOK2, CGN, TWIST1, SMC3, SSRP1, ARHGAP30, AMOT, KCNJ8, STX6, VAV3, BCL2L11, NCBP2, CSNK1D, PHF3, PRDX1, NXPE2, NFKBIA, DDX6, DDX24, KLC3, TOR1AIP1, POLA2, PSMD3, DNAJB11, CREB3L3, DARS1, TDP2, NCOA1, TYMS, H1-10, LATS2, DYNC1H1, OTUB1, PSMD6, ATRIP, TMEM107, CDC25A, AOX1, SDHC, PRKAR2A, RCSD1, PTPN13, ABHD12B, FKBP6, ING4, MED24, SIRT1, LCT, H3C14, CCNG1, TOR1AIP2, RPL27, SF3A2, GADL1, USP34, USP47, CHD1L, MON1A, SMARCA2, SERPINB7, CDC73, BEND4, ZNF157, STK38L, PEX1, POU2F2, KLHL27, RECQL5, ARID4A, RAB2B, NSMCE1, SIMC1, AK6, ESF1, MEN1, KRTAP12-3, TRIM24, MAP3K7, HPF1, EYA3, LUC7L3, TMUB2, SNRPD3, PHC2, ZNF365, BCL2, GTF2H5, PMP22, CD274, EGR2, RAPGEF2, LAMTOR5, PKNOX2, RUFY1, APLF, POLQ, ABHD3, PSTPIP2, PRKCB, SP100, YAP1, METTL18, CUL3, ZKSCAN4, RFC1, ZFP69B, POLR1G, FYCO1, SPRTN, RBBP4, ADRB2, PFAS, ARHGEF12, BAP1, EEF1AKMT2, SLC1A1, MAP1A, BIRC5, WEE1, EME2, SPDL1, FAN1, CDIP1, PGD, USF3, CCAR2, SPPL2B, AEN, N4BP1, MCM7, PHAX, FANCF, CDKN2A, ZNF8, HELQ, SPZ1, DAW1, NCAPH2, FANCI, FUBP3, APTX, CHAMP1, CHRNA4, CDC25B, SMC5, HDGFL2, BAHCC1, USE1, MCM9, CHD5, PABPN1, SPPL2C, RPS6KA6, NUCLEOLIN, RNF213, PDE3A, TAOK1, HIPK2, AMPD2, TSEN54, PLCL2, NKTR, ZMYM4, ASF1A, IRS2, EHMT1, LMNB1, SLC4A1AP, MCM8, SLC26A3, AKAP8, MICA, EP400, SF3B3, MFAP1, ZNF281, MGMT, LMTK3, ZBTB18, GTSE1, PSMA2, SLC25A6, ATAD5, ATE1, STUB1, SMC1B, GPR35, PALB2, ROBO2, RPL13, RBBP5, NUDCD3, ZNF180, ZBTB2, APPL1, ZMYND8, SAXO5, RNF169, DOT1L, KLHL42, MSH6, THRAP3, SYNCRIP, PAPLN, RFC3, CSTF2T, ANKRD26, POLM, TIGAR, PTPN14, SNRPC, ZNF24, CSNK1A1, SF3B4, JUN, HIC1, MCM3, ERCC8, BCCIP, TTN, SLC30A9, MED21, OTUD7B, SEPTIN6, THSD7B, POLA1, LSM2, MAPK1, COPS7A, SSBP1, WRNIP1, VPS72, ROCK1, MAP10, PSMA4, BABAM2, RAP1B, PDPK1, AKAP9, RPA4, RECQL4, SUMO1, SLF2, SLC6A16, ACD, TOP1, EME1, PHF23, IQSEC1, SIRPB1, MATN2, NEK11, PRRC2A, WIZ, CEP131, OR6V1, MAP3K20, MNDA, TGIF1, ALS2, INTS3, ILF2, DOCK7, CDKN2AIP, INO80B, H1-4, CCDC86, TBX1, RPS6KB1, CHAF1B, PSMC4, RASAL3, KRI1, FANCL, SIK1, H2AZ1, ELL, XAB2, BTBD8, LDHA, GDF5, PSMA7, CDC14B, DCP2, NCOA2, SFR1, CCND1, RANBP3, PRCC, MYOD1, POLR2C, MYBBP1A, EYA2, ARFGEF3, ERCC5, PSMB7, PKP4, SUGP2, BOD1L1, SMC1A, GADD45A, MED8, PDE6D, APEX1, PCM1, CASP8AP2, HPCA, LUC7L2, GTF2H4, SUPT6H, DBF4, MIF4GD, MIER1, VPS26B, CTNND2, ASH2L, PROSER1, BRWD1, PROKR1, CNOT2, RBBP6, CLNS1A, TRIQK, AUNIP, CRIP2, USP24, PPP4R2, RIMS4, CYP2A7, MCCC1, PAICS, WDR43, RAF1, EPC2, CUL4B, TOPBP1, NR2C2AP, NAMPT, BTF3, LIPA, PPIG, TTK, ASCC3, ICE1, FBXO31, FANCD2, SVIL, MRPS11, CLASP2, SYN1, CDC26, PSME2, FBXO6, MSL1, EIF4A3, SOD1, UCHL3, SZT2, SHPRH, DDIT4, GPRC5A, ITGAV, RAD51C, KIAA1671, RAD52, GEN1, RRM2, PHACTR4, KDR, NDRG2, RNF138, SMIM11, MRPL3, SPATA18, ATRX, GTF3C1, FLT3, CASP2, LLGL1, TUBB6, ATF1, RPRD2, TMEM230, TRMT6, NABP2, ARHGAP28, CYP11A1, STK38, SPNS2, HLA-DQA2, TAF1, MARS1, B3GNT4, PPP6R3, CENPF, HMGA2, WNT1, USP28, POLR2L, VPS9D1, PSMD14, ST6GALNAC2, PWWP2B, LRBA, TSSK1B, RB1, PSMD13, RHNO1, POU4F2, DVL3, IRF7, ZZZ3, CHFR, ASB17, SLC75A1, EIF2AK2, CTLA4, LIMA1, PSMD2, TRIAP1, IPO5, RBM10, CANX, UBE2D3, WBP11, NKAP, CFAP36, MITF, PHLDA3, HP1BP3, RIGI, CHAF1A, SLTM, MANF, BABAM1, ACSM5, ZNF600, GEMIN8, PAF1, MDC1, SYT16, CCNC, PARN, PSMB11, TRAF3, ERCC6, DNHD1, SNRPB, TOPORS, BRCA2, FABP1, ORC6, TBL1XR1, WWOX, SP1, SLC2A1, POLR2E, CPSF2, USP6NL, JDP2, CUL4A, PMS2, CDK7, TAF15, TICRR, ZNF830, CSTF2, PCDH7, EXO1, RAD17, MAPK3, DHPS, FIGNL1, HEATR1, ADGRG4, SPG11, KDELR2, KMT5A, HNRNPM, TSC1, HTT, PARP10, CD44, MED6, FAM76A, CEP97, IKZF2, TUT1, DHRS13, E2F5, CGGBP1, OR51F2, ZNF638, STK11, RO60, SNRPA1, PURB, BLTP3A, BCLAF1, KIF11, FADS3, CWC22, CRADD, ZNF335, NTHL1, CDKN1A, POLD3, CARF, TCF19, UVSSA, PSMA5, MED14, HOXB6, MED19, ZNF264, PSMD10, PLEKHG1, HLA-A, MCTS1, LCOR, ZNF616, ABLIM1, TAF5L, GNAZ, MYO5C, CMTR1, CADPS2, METTL3, PRKAG2, UBXN7, FAT1, PLS3, RAD9A, SSR1, GALP, CTBP2, PNKP, POLR2A, FAM237A, CIRBP, HCFC1, MSLN, ATP6V0A2, RBM22, CDC42BPB, CCNO, NSD2, INO80C, MTHFD2, MYOF, TFDP3, KRABD2, PLK5, MSH5, KMT2D, TTF1, CCNE1, MYC, SIRT2, TRIM28, SLX4IP, GNL1, PSMC2, PRMT6, EIF3D, DDX1, LRRC41, C2CD5, SEC22B, NUDT1, PARP8, RBM14, BAD, PCDHB7, FGFR4, CKS2, KAT6A, CABIN1, H2BC9, MAST4, PSMD7, PHLDA1, SFPQ, SGK1, RPL35, MAPK9, L2HGDH, EWSR1, GFUS, ABTB2, MGA, MAN2A1, ISY1, GJB1, RBBP9, AP5Z1, CEP164, CDS1, DNAJA3, VRK1, MAP2K6, RSKR, CLK2, DUT, OPRD1, ENAH, ZFYVE19, BCL3, PNISR, TIMP2, NDRG3, USP16, AKR1C2, PBRM1, SMC4, BRWD3, BRCA1, LMO7, SQOR, IFNGR2, BCORL1, DDIT3, RAD51D, PARP1, SFN, NLE1, PRPF6, YIPF3, ARID1A, IFT56, ZRANB2, PTPN11, HMGB1, WDR33, EIF2S1, OCLN, ADAT3, TUBB, REV1, ZNHIT1, ZSCAN22, HOXB5, ACAP2, MOS, MARCKSL1, ITGB1, PARP6, DPF2, LIPC, PLEC, RAD51, PSMD11, JAG2, PHC3, UBC, RPAIN, MRPS12, TARS1, RIC8A, ATRN, DDX18, NEIL1, LAMTOR4, BRCC3, ADAMTS16, CCDC144A, CDH17, GTF2H2C, SCML2, NABP1, SLC6A2, RAD9B, ERI2, HSPA9, IZUMO2, MLKL, NSMCE3, PLCG1, CEP95, ZNF574, TERF2, KCNH4, LSM14A, KBTBD11, TIMP1, TMPO, MATR3, TCEAL6, SLC9A1, RAVER2, H4C14, LRRC34, CDK9, POTEB, NUCKS1, ASXL2, JUNB, FYN, TRAF3IP3, ATP2B1, NUP88, ERCC3, TLK1, PLSCR1, UBR5, ZSCAN5A, VIM, B4GALT4, FLNA, ZC3H11A, KPNA2, NDRG1, PSMB6, NEIL3, PPM1A, BBC3, FOXN3, PARP4, INA, TP53BP1, SF3A3, IL16, KIF2C, SNAPC3, NOP56, MED31, FERD3L, SLC10A2, SMG1, BSCL2, ELF1, MCM2, CHCHD6, ATP11C, ZGRF1, ACTL6A, NFATC2, WTAP, PSMC5, ZNF787, CEMIP, UBA1, EMSY, UBB, WDR44, MAPK12, MYO9B, TRIM21, RTEL1, WDR91, TEX36, FBXO45, RPA3, SWSAP1, CDK2, RFC4, PTMS, PBX2, PSME4, POLR2I, ADD1, NUAK1, CCT4, SPO11, PRPF3, RPA1, ZDHHC17, MAD2L2, ZNF768, ANK3, UBE2T, SNRNP200, RSF1, RALGAPA1, KRTAP5-1, RBM43, MRPS6, CEP170, SRCAP, ZNF280C, PARP2, PCDHGA3, TCF20, FANCA, MTTP, RDM1, SF3B5, CHD4, UBE2V2, BAZ1B, MEAF6, KIF20B, CAPS2, XIAP, MMS22L, LBHD1, ALKBH3, PCDHGA10, MTOR, IQCN, HPS5, TRAF2, NSL1, DAP3, HDAC10, UBN2, ERCC4, TCEA1, SNIP1, ZC3HAV1, GPS1, OSBPL6, MNAT1, POLE2, DDX17, RAD1, AP5S1, LATS1, MPG, KRT81, SBDS, SEM1, RPTN, MYSM1, MRPS26, PAXIP1, CTNNA2, GABARAPL2, SPEG, KIF13B, PWWP3A, PSMB3, NACA, ASTE1, MTPAP, SFSWAP, PRPF38B, INIP, TRPM1, DLX6, MCM4, SLC12A2, DOK1, MAD1L1, MUS81, FTO, EHMT2, PPP2R1A, GRK2, DOCK10, ABL2, HELB, ZBTB32, POGZ, SLX1B, NBN, UTP18, SMARCA4, SMR3B, TXNRD1, NUMA1, USF1, PSMG2, MX2, MED17, ATP5MF, PALLD, APBB1, MLANA, ITGAL, RERE, TUT4, HUWE1, MMP9, CUX1, MRAS, BAZ2A, EYA4, EXOSC5, CARD19, APEX2, GNG5, CENPE, SMARCAD1, CHPF, ZFP57, CDRT15L2, NSD3, ENSA, CASP8, BUB1B, LGR6, MAP9, SMAD1, OR2T11, SMARCC2, FRZB, PBDC1, MCL1, ILF3, UBE3A, POLR2G, NME1, MAP3K19, POLB, CDKN1B, ZHX1, PIK3R2, ING1, ATP10A, UGGT1, ESCO1, PSMD4, ZNF16, STK16, PABPC1, CENPX, CDC40, ZC3H18, EIF4EBP1, PPIE, TONSL, ZNRF2, BID, ATMIN, RARA, NR3C1, BCL9, CCAR1, RBX1, SPATA31C1, RPA2, PCK2, PRPF31, APP, EXOSC3, IKZF3, SDE2, XRCC5, UBAP2L, NHEJ1, POLR2F, TNP1, SHC1, CIB1, TTI2, TFAP4, GML, PSMC3, PGAP2, RIMS3, U2AF1, TADA1, NDE1, SUPT16H, DGKZ, IARS1, CEP128, ZCCHC8, PRDX4, MED1, PDE1B, ARFGEF2, DDX52, MTCL1, HNRNPC, NSMCE4A, TSSK4, PSMB9, TBL2, NDUFAF7, BDP1, TAGLN2, UHRF1, ATR, WRAP53, OGG1, ANXA2, MYH10, SH2D3C, BARX2, ACLY, LSM6, SF3A1, ENDOV, USP19, ATXN3, NCAPD2, FNIP2, POP1, TIPRL, APOH, UBE2W, COPZ1, CUL2, IFIT3, DMC1, NASP, COMMD8, TCOF1, FKBP5, SYNJ2, NOP10, RPGRIP1, ORC3, MED10, PAQR4, PPP1R12A, ZDHHC20, DNAJA1, WASHC2C, HSPA4L, EDC4, DMD, SMNDC1, XRCC4, TBC1D8, UNC45B, PBK, MATK, IKZF4, PARP3, NOPCHAP1, ZNF226, RFC2, SCAF8, NUCB1, TNIK, POLH, MDM4, CASP9, LPIN3, CHUK, GAPVD1, BCL7A, ANKRD28, DTL, NUBP2, NSUN2, PPP1R12C, GTF2F1, UBXN4, GADD45G, IKBKB, SART3, TIPIN, PPP2R5D, SIKE1, SMUG1, ZFC3H1, MSH3, TMEM145, TAB1, PRKD1, ZFP64, DIDO1, KMT2B, CETN2, PDXDC1, SH3PXD2A, SAE1, ARIH2, POLD2, SALL1, ZNF711, TUBGCP3, UGP2, MFGE8, LIG1, USPL1, KLHL29, UBE2S, DAZAP1, MCM10, ZNF287, DPYSL4, COBLL1, RPS6KA3, LSM4, CCL3, IL17D, NIN, TPX2, UACA, NARF, SMIM12, RRM1, APOE, CCT5, SCAF11, TRIM49, SETD7, UBL5, CHEK2, PFKFB2, RFESD, ACACA, NRF1, HSPA8, SF3B6, TH, YY1, ART5, PTEN, SLC28A2, PRMT1, UBA2, RNF19A, FANCM, ANKRD11, BLM, PTPN20, RPS6, METTL16, RASSF1, KHSRP, HMGA1, SCPEP1, SF3B2, CIDEB, NSMCE2, HDAC2, PSMD12, UBQLN4, EEA1, MAP2, ZFPM1, GGA1, CHTF18, DNMT1, PELP1, ITGA6, CNOT4, PACS1, HLTF, ERCC2, EIF3E, KAT7, PRUNE1, ZNF879, MSH2, RAD50, CDC50A, RUNDC3B, PRICKLE2, NOS3, EID3, TBC1D4, POLR3E, POLG2, UBTF, NUDT11, CRNKL1, CINP, CCNA2, WRN, LARP7, BNIPL, EPB41L3, RFWD3, ATP6V1C1, ATP8B1, UCHL5, STAT3, TM4SF19, XPO1, TTC17, TERF2IP, SEMA3G, MAD2L1, PRKD3, PCGF6, TCEAL3, N4BP2, NKG7, AFAP1L1, PKM, STK33, UTP14A, CLIP1, PHYHD1, MOB1A, XRCC2, RNF8, CBX3, RUVBL2, MTFR1, GPATCH8, TP73, BAZ1A, HPS3, AURKA, OXR1, COL1A2, FOXO1, TOP2B, DCLRE1B, TXN, SSH3, LENG1, PSMC6, FANCE, DDB2, NEIL2, SMC2, JMJD1C, ZNF234, FOXK2, CDC5L, LRRC42, RNF168, PRKAA2, COX16, RBBP8, DAXX, ERN2, TBCB, ZNF207, TLX2, CTH, STMN1, CBX1, CHD7, CHEK1, MORC2, ZC3HAV1L, RAD54L, ZC3H13, CYP2A6, SETMAR, MTMR2, ARK2N, MORF4L1, SOX4, ZSWIM7, ZNF592, CDKN2D, TMED10, BRIP1, SRC, GTF2IRD1, CCNY, PSMC1, AHDC1, ATM, AHSG, AHCTF1, POLDIP3, MRPS9, PPP2R5C, PRKAA1, PCNP, BAG6, BAG1, APC2, ATF2, NCOA3, FMN2, RHOA, RPS6KA1, MED13L, CTBP1, HASPIN, MAP3K2, ZNF460, INO80, POLI, EFTUD2, LRRC36, H2BC3, RAD54B, ZFHX3, STXBP4, PPP1R1B, ZKSCAN8, NEK6, INTS7, HSPD1, LRP1B, ZNF462, CLOCK, DSPP, PHF14, ESYT2, CLSPN, FOXM1, AHCY, SCFD1, THG1L, CDK13, MAGED2, CLIC3, ZBTB40, HSP90B1, UBR1, RBMX, RTRAF, NCAN, PPP4C, DNMT3A, CENPT, MCM6, ARID1B, MAD2L1BP, RAD51AP1, NFIA, CXCR4, SARS1, YBX1, PCDHGA1, HINFP, GPRC5C, DCUN1D1, NONO, KIF22, CCDC120, CDKN3, FAM24A, GTF2H3, GOLGA2, MAML2, MED27, KICS2, IK, AFF4, ATP1B3, YWHAG, PEA15, INTS13, BEGAIN, CRY1, VAMP2, PSMC3IP, RAD23B, PIP4K2B, KRTAP11-1, ALKBH1, TERT, PYCARD, SNW1, MASTL, PAQR3, ATXN2L, ANAPC2, U2AF2, SUV39H1, INTS2, ARMC6, SNRPD2, JMY, ZNF484, CARM1, SAFB2, GPR32, ROR2, POLD1, DAZ4, EEF1D, BCL6, RPS6KB2, AASDHPPT, GSTM5, SART1, CDK1, LIG3, PUS10, IGHMBP2, RBM38, RADX, PRDM10, NUP205, TFPT, LYSMD4, PAPPA2, PPP1R15A, ANAPC5, PKP2, PSMD5, SLCO1B1, RINT1, HERC2, PPM1G, POLE4, SMARCB1, CCHCR1, HDAC4, MAP4, USP10, EPHB4, ZMYND11, EPHB3, CEP55, FUS, MMS19, PSMA6, LARP1, DDB1, ODAD4, ATP13A4, BRF1, VCP, MMAB, H2AX, PNPT1, LGALS3, CCDC85A, FKBPL, KAT5, NIPBL, FARSA, AKT2, ATAD2, MAPK8, CYRIA, SNRNP27, MECP2, ALYREF, SESN1, CNTROB, TAF1C, SUV39H2, REV3L, RPS6KA5, MRPS35, MUTYH, MAPKAPK2, PLAAT4, TRDMT1, HDAC11, TRAPPC1, PLK3, TMEM164, ZNF318, PML, PLK1, LMOD3, FAAP24, RFC5, HDHD2, TREX1, CNOT12, PLEKHO2, CACYBP, AFDN, RIF1, FOXJ2, DCAF12L1, ZNF286A, RPS3, SON, ETAA1, CCNL1, ADNP, TSSK3, CCDC82, ANKRD42, CLASP1, DDX19B, H1-5, DCK, HSPB1, PRAMEF17, DYRK2, HDAC1, NRG1, GTF2H2, POLE, TCF12, POLR2K, NCOA6, DHX8, LMNA, RFX2, MYOT, KCTD12, XPA, CEP63, ARHGAP39, CCDC8, RCC2, SMU1, GTF2F2, UBE2B, PARPBP, CDCA3, TACC1, PRPF8, SCGB1A1, MYO10, HTR2B, ZFYVE28, DDI2, FBXL13, ZNF106, ERCC6L2, FAM114A2, FANCG, PRKCE, DTWD2, EEPD1, PSME1, GSK3B, OR10K1, SAAL1, CUL1, PSMA1, TAOK3, PSMD8, LDLRAP1, TXNDC2, YWHAZ, PRP4K, ANAPC1, MLH3, RAD51B, TMEM132B, RBM6, MBD4, PRPF19, GJA1, CCDC90B, FEZ2, MBTPS1, BRD8, CDYL, MRE11, MAP4K4, MED9
Column: pnas.2616452123.sd04.xlsx-shRNAvsCRISPR-Gene_Symbol_Olivieri_et_al; pnas.2616452123.sd05.xlsx-shRNAvsCRISPR-Gene_Symbol_Olivieri_et_al

Paper: PMC13552660 (part 3 of 3)
